Gene lists read by software from the paper's tables and supplementary files (Rummagene). Names were converted to human gene symbols, whatever the organism studied; row order is not kept.

Genes (7): INHA LEP SIGLEC6 EBI3 FLT1 ENG INHBA
Column: pone.0068991.s003.docx-0-Gene_symbol
Caption: the meta-signature. Most genes were up-regulated in pre-eclampsia compared to normotensive placentas (Table 1, **Table S3**)  Meta signature of third-trimester placental tissue mRNA expression. Genes present in 3 or more complete signatures, or 3 or more signatures in total, are part of the meta-signature. Genes incorporated in the meta-signature are ordered by (1) the total number of publications that reported the gene as differentially expressed and (2) alphabetically. References printed in bold indicate publications that reported a complete signature. Enquobahrie 2008, Kang 2011, Pang (combined) and Vaiman 2005 did not report the direction of differential expression (upregulation or downregulation). For comparison, the number of times a gene is present in complete signatures below the significance threshold is shown in grey. *: Results were inconsistent among studies, the majority of studies reported the result presented here. –: No consensus among studies: equal numbers of studies reported upregulated expression and downregulated expression in pre-eclampsia. 1st trimester expression was scored using microarray data from control chorionic villous sampling (NCBI Gene Expression Omnibus GSE12767) and 1st trimester placenta samples (NCBI Gene Expression Omnibus GSE9984). Microarrays were analyzed for expression using The Gene Expression Barcode 2.0 (http://barcode.luhs.org/). ‘+’ indicates that in >90% of the samples expression of the gene was detected, ‘–’ indicates that in <10% of the samples expression of the gene was detected. The remaining samples showed a variable degree of expression (‘+/−’).(DOCX)  Click here for additional data file

Genes (7): CRH CYP11A1 PAPPA2 FSTL3 BCL6 KRT19 HTRA1
Column: pone.0068991.s003.docx-1-Gene_symbol

Genes (10): EZR AQP1 SLCO2A1 CGA HSD17B1 HEXB F5 HTRA4 BHLHE40 SOD1
Column: pone.0068991.s003.docx-2-Gene_symbol

Genes (9): PHYHIP IGFBP1 SASH1 PLEC NECTIN4 SEMA4C RDH13 PGF LHB
Column: pone.0068991.s003.docx-3-Gene_symbol

Genes (6): TNFSF10 SPAG4 VEGFA SPP1 VIM TREM1
Column: pone.0068991.s003.docx-4-Gene_symbol

Paper: PMC3709893
